Paper: PMC8414803
Source: Rummagene, which extracts columns of genes from supplementary tables. Genes are given as human symbols even where the study used another organism, and not in the table's order.

Column: fmolb-08-707151.nxml--Genes
Caption: for PSS and RSS. Basic information regarding these eight hub genes is listed in **Table 2**  The basic information of hub genes of SNPsCENPEENPP3GPR18IKBKGCUL7MDC1MUC16PLOD2
Genes (8): CENPE, CUL7, ENPP3, GPR18, IKBKG, MDC1, MUC16, PLOD2

Column: DataSheet2.xlsx-查询2-Genes
Caption: Click here for additional data file
Genes (1049): AARS1, ABCA1, ABCA13, ABCA9, ABCB11, ABCB6, ABCC2, ABCC6, ABCG5, ABHD1, ABHD4, ABI3BP, ABRA, ACER2, ACOXL, ACSBG2, ACSM4, ACSM6, ACTMAP, ADAM12, ADAM19, ADAM7, ADAMTS16, ADAMTS9, ADAMTSL3, ADCK2, ADGRB3, ADGRD2, ADGRF1, ADGRG7, ADH1B, AGO4, AGR3, AGRN, AGTPBP1, AGXT, AGXT2, AHCTF1, AIM2, AKAP6, AKAP8, ALG12, ALK, ALMS1, ALPK3, ALPP, AMOTL2, ANAPC4, ANGPTL5, ANKIB1, ANKK1, ANKLE1, ANKRD34B, ANKRD35, ANKS1B, AP3B1, AP5B1, APC2, APCDD1L, APMAP, APOB, APOBR, ARHGAP12, ARHGAP29, ARHGAP31, ARHGEF10, ARHGEF19, ARHGEF39, ARHGEF40, ARPP21, ARRDC1, ARSD, ASB14, ASCL3, ASNSD1, ASXL1, ATF1, ATF6, ATG5, ATG9B, ATM, ATOSB, ATP10A, ATP13A5, ATP8A2, ATP8B1, ATP8B4, ATRNL1, ATXN7L2, AVEN, AVPI1, AXIN2, B3GNT4, B4GALNT4, B4GALT1, BAHCC1, BAZ2A, BBS1, BCAS1, BCL10, BIK, BMPR1A, BORA, BPIFB2, BPIFB3, BPIFB4, BRAT1, BST1, BTN1A1, C10orf88, C16orf96, C1orf105, C1orf141, C2orf78, C5orf58, C6orf132, C8orf34, CA5A, CA8, CACNA2D3, CACNA2D4, CALHM6, CALR3, CALY, CAMKMT, CAMTA1, CAPN11, CAPN14, CAPN15, CARD6, CARM1, CASD1, CATSPERD, CCBE1, CCDC127, CCDC154, CCDC170, CCDC171, CCDC18, CCDC22, CCDC28B, CCDC39, CCDC60, CCDC8, CCDC87, CCDC88C, CCKBR, CCNF, CCNG2, CCNO, CCR6, CD177, CD180, CD1B, CD5, CD7, CDCA2, CDH11, CDKAL1, CELSR2, CENPE, CEP126, CEP162, CEP192, CEP68, CFAP100, CFAP157, CFAP43, CFAP45, CFAP46, CFAP61, CFAP73, CFB, CFH, CH25H, CHCT1, CHPT1, CHRM5, CHRNG, CIAO1, CIAO3, CIB2, CIC, CILP, CIMAP1C, CLCA1, CLIC5, CLPX, CMA1, CMYA5, CNOT6L, CNTLN, CNTN3, CNTNAP5, CNTRL, COL16A1, COL17A1, COL1A1, COL4A3, COL6A1, COL9A2, COL9A3, COLGALT2, COMMD2, CORO6, CPA1, CPA2, CPAMD8, CPAP, CPOX, CRACD, CRACR2B, CRISPLD1, CRTAP, CRYBB2, CRYBG2, CSMD1, CSNK1G2, CSTL1, CTC1, CTSW, CUBN, CUX2, CXCR5, CYB5R4, CYP39A1, CYYR1, D2HGDH, DAB1, DAB2IP, DAPK2, DBR1, DCAF4L2, DCAF5, DCLK3, DDIAS, DDX21, DGKI, DHX37, DIP2B, DISP2, DLG2, DLG5, DLL4, DMRT1, DNAAF19, DNAH1, DNAH11, DNAH17, DNAH2, DNAH3, DNAH5, DNAH7, DNAH8, DNAI1, DNAJB8, DNAJC14, DNAJC18, DNAJC9, DOCK11, DOP1B, DORIP1, DQX1, DSPP, DST, DUSP12, DXO, DZANK1, EAF1, EEF2, EEFSEC, EHD4, EIF4B, ELAPOR1, ELMO3, ELP3, EMILIN1, ENPEP, ENPP3, ENPP4, ENPP6, ENTPD5, ENTREP2, EPG5, EPHA1, EPHA4, EPHB6, ERMARD, ERV3-1, ESF1, ETV3L, EVC, EXD3, EXOC3L1, EXOC3L4, EXPH5, F10, FAM114A2, FAM120AOS, FAM174A, FAM174B, FAM186A, FAM217A, FAM234B, FAM78B, FARP1, FASN, FAT2, FAT3, FAT4, FBF1, FBP2, FBXO16, FBXO40, FBXW9, FER1L6, FERMT1, FGF21, FHDC1, FHOD1, FHOD3, FIRRM, FKBP10, FLG, FLOT2, FLT3, FNBP4, FNDC11, FOCAD, FOXR2, FRAS1, FREM1, FREM2, FRMPD1, FRY, FYCO1, GABRR2, GABRR3, GALM, GALNT5, GARIN3, GARIN5B, GBE1, GBP4, GCA, GCC1, GCN1, GDF5, GFM1, GHITM, GHRHR, GIP, GIPR, GJB4, GJB5, GJD4, GLCE, GLI2, GLIS3, GLOD5, GLT8D2, GNAT3, GNG12, GNL2, GNPAT, GOT1, GOT2, GP9, GPATCH2, GPC1, GPC2, GPCPD1, GPR137C, GPR142, GPRC6A, GPRIN2, GPT, GRAMD2A, GRID1, GRIN2C, GRK7, GRM6, GTF2F1, GTF2F2, GTF3C4, GUCY2D, GYS2, GZF1, GZMH, H1-10, H1-2, H1-7, H2BC3, H6PD, HACD1, HCN3, HDDC2, HEATR9, HECTD3, HECTD4, HECW1, HELB, HEPHL1, HERC1, HERC2, HEY2, HEYL, HFM1, HGS, HHIP, HK2, HK3, HLA-DOA, HMCN1, HNF1A, HPGDS, HPS3, HRCT1, HSBP1, HSD11B2, HSD17B14, HSD3B1, HSPA12A, HSPG2, HTR3C, HTT, HUWE1, HYCC1, ICOSLG, IDUA, IFIT1, IFITM5, IFT140, IGF1R, IGFL4, IGHMBP2, IGSF10, IGSF22, IGSF5, IL10, IL1RAPL1, IMP3, INTS6L, IPO4, IQCF6, IQCK, IQGAP1, IRAK2, IRGC, ISM1, ITGA11, ITGA5, ITIH2, ITPR3, ITPRID1, JAM2, JARID2, KANK3, KATNIP, KBTBD8, KCNJ10, KCNK15, KCNS3, KCP, KCTD2, KDM1B, KIAA0753, KIAA1586, KICS2, KIF1B, KIF2B, KLHDC7B, KLHL31, KLK4, KMT2C, KNTC1, KRABD2, KRT15, KRT24, KRT26, KRT28, KRT3, KRT38, KRT82, KRT83, KRTAP11-1, LAMA1, LAMA5, LAMB1, LAMB4, LAMC3, LAMP1, LARS1, LASP1, LCE4A, LCP1, LDLRAD2, LDLRAD3, LGI4, LMAN1, LMTK2, LPA, LPAR3, LRGUK, LRP11, LRP1B, LRP5, LRPPRC, LRRC36, LRRC58, LRRC74A, LRRC8E, LRRK1, LYG2, LYLDT1, LYPD3, LYZL4, LZTS2, MAB21L3, MACC1, MAGEB18, MAML1, MAN2A1, MAN2A2, MAN2B2, MAP1A, MAP1B, MAP1LC3B2, MAP1S, MAP3K9, MAPK11, MAPK12, MAS1L, MAST1, MBOAT1, MC4R, MCAM, MCM2, MCM3, MCM5, MCM6, MDC1, MDN1, MED1, MEGF11, MEGF6, MELTF, MERTK, METAP2, MFAP1, MGAM, MGAT4C, MIA3, MICALL1, MICB, MIS18A, MISP, MLANA, MMEL1, MMP13, MMP25, MOCOS, MOGAT2, MON2, MORC2, MPL, MRM2, MROH2B, MRPL45, MRPS15, MRPS18B, MRPS23, MRPS27, MTG2, MTMR12, MTMR8, MTREX, MUC16, MUC5B, MUC6, MUCL3, MUS81, MXRA5, MYBPC3, MYCBP2, MYH1, MYH7B, MYH8, MYH9, MYO1F, MYO3A, MYO5B, MYO9A, MYOZ2, MYT1, N4BP2, NAALADL1, NAALADL2, NAGK, NAP1L2, NAPB, NBAS, NBEA, NBN, NDNF, NDUFB8, NEMF, NINJ2, NINL, NIPAL1, NISCH, NKX2-8, NLN, NLRP4, NLRP5, NLRP8, NMD3, NMRAL1, NOL11, NOM1, NOP9, NOS2, NOTCH1, NOTUM, NOX3, NPAT, NPC1, NRDE2, NTPCR, NUMA1, NUP133, NUP160, NYX, OCA2, ODAD2, OPLAH, OR10AG1, OR10G4, OR13C5, OR1I1, OR1J4, OR2AE1, OR2B2, OR2B6, OR2C1, OR2F1, OR2M5, OR2V2, OR4A15, OR4A16, OR4C45, OR4K5, OR4X2, OR51F2, OR51G2, OR51V1, OR52M1, OR5A1, OR5H2, OR5J2, OR5V1, OR5W2, OR6N2, OR6Y1, OR7E24, ORM1, OSBPL1A, OTUB2, OXNAD1, P4HA3, PAAF1, PADI4, PALB2, PAPPA2, PARP10, PARP4, PCARE, PCDH20, PCDHB11, PCDHB3, PCK1, PCNT, PCNX1, PCSK5, PDE3A, PDE7B, PDIA2, PDP2, PDZD2, PER3, PFKFB4, PGBD5, PHYKPL, PIEZO2, PIF1, PIGZ, PIK3CD, PIK3R2, PINK1, PINX1, PITX1, PIWIL4, PKD1L2, PKD2, PKDREJ, PKHD1, PKHD1L1, PLA2G4E, PLCB2, PLCXD3, PLEKHA2, PLEKHA7, PLEKHJ1, PLXDC1, PLXNA3, PLXNA4, POLE, POLH, POLN, POLR1A, POLR3C, POM121L2, PPM1E, PPP1R13B, PPP1R36, PPP1R3A, PRAM1, PRAMEF12, PREB, PREX1, PRG3, PRIM2, PRMT9, PROB1, PRODH2, PRRC2B, PRSS12, PRTG, PRUNE2, PSG2, PSMB3, PSMD7, PSTPIP1, PTCHD1, PTH2R, PTPN23, PTPRD, PTPRG, PXDN, PYCR3, PYROXD2, QPCT, RAB11FIP2, RAB3D, RAD21L1, RAET1L, RAG1, RARS1, RBKS, RBM15B, RCBTB2, RCL1, RDH10, RECQL5, REM2, RFX1, RGS2, RGS22, RHBDF1, RIN1, RMI1, RNASE11, RNF151, RNF168, RNF175, RNF213, ROBO4, ROCK2, ROS1, RP1L1, RPAP1, RPAP2, RPS21, RRAGD, RRP1B, RSAD1, RSPH6A, RTL1, RXFP4, RYR2, S100A3, S100A5, SACK1B, SACK1H, SAG, SAGE1, SALL2, SAMD1, SART1, SBK2, SCAMP2, SCN11A, SCN9A, SDK1, SEC24D, SEC62, SELENOV, SFXN2, SGCZ, SGK1, SGTA, SH2B3, SH2D3A, SH3BP4, SH3GLB2, SH3TC1, SHISAL2A, SHROOM2, SHROOM3, SIDT1, SIGLEC1, SIPA1L3, SIRAL1, SKIC3, SLAMF8, SLC10A5, SLC16A8, SLC16A9, SLC1A7, SLC22A14, SLC22A15, SLC22A3, SLC25A10, SLC26A3, SLC2A4RG, SLC49A4, SLC5A7, SLC60A2, SLC7A1, SLC7A14, SLC9A3, SLC9A4, SLC9A5, SLIT1, SLMAP, SMG1, SMG5, SMG9, SMYD4, SNAPC5, SNPH, SNX22, SNX27, SORCS2, SPAG17, SPATA18, SPATA31E1, SPATA31H1, SPC25, SPDYC, SPEM2, SPG7, SPICE1, SPIRE2, SPNS3, SPRY3, SRPX2, SSTR4, STARD7, STAT5A, STC2, STK11IP, STXBP5L, SUSD2, SYDE2, SYNGAP1, TAAR8, TACC3, TAF7L, TANC2, TARS2, TAS1R2, TAS1R3, TAS2R40, TASOR2, TBC1D4, TBCC, TBX2, TCAIM, TCERG1L, TEAD1, TEKT1, TENM2, TENM4, TEP1, TESK2, TET1, TEX44, TGM4, THAP3, THOC1, THSD4, THSD7A, TIAM2, TICAM1, TKFC, TLL2, TLN2, TLR5, TMCO5A, TMEM114, TMEM132B, TMEM145, TMEM14A, TMEM187, TMEM260, TMEM88, TMPRSS15, TMPRSS9, TNFAIP3, TNFRSF10D, TNFRSF11B, TNFRSF13B, TNKS2, TNRC18, TNXB, TOPAZ1, TOR1AIP1, TOR1B, TOX4, TPP1, TPRN, TPRX1, TPSG1, TRABD2A, TRAP1, TRAPPC6A, TRAPPC8, TRDMT1, TREML2, TRIO, TRIOBP, TRIP13, TRMT13, TRPV6, TSBP1, TSC22D2, TSKS, TSLIG3C, TSPAN15, TSPAN16, TSR3, TST, TTBK2, TTC17, TTC33, TTC38, TTC7B, TTF2, TTLL4, TTLL9, TULP2, UAP1L1, UBA6, UBA7, UBQLN3, UBR1, UBR4, UBTD1, UFC1, UGT2B4, ULK1, UNC13D, USH2A, USHBP1, UTP14C, UTP23, UTP3, VARS1, VPS11, VPS18, VPS35L, VPS45, VSIG2, VSTM2L, VTA1, VWA3A, VWCE, VWF, WDFY3, WDR11, WDR70, WDR73, WDR93, WIPF3, WRN, YEATS2, YIPF3, YIPF4, YTHDC2, ZBTB7C, ZC3H12C, ZCCHC14, ZDBF2, ZFAND2B, ZFP28, ZFP42, ZFPM1, ZFPM2, ZHX3, ZIC1, ZKSCAN2, ZKSCAN8, ZMIZ1, ZNF114, ZNF140, ZNF175, ZNF235, ZNF254, ZNF267, ZNF283, ZNF292, ZNF354C, ZNF420, ZNF423, ZNF429, ZNF469, ZNF470, ZNF491, ZNF518A, ZNF536, ZNF569, ZNF592, ZNF597, ZNF677, ZNF749, ZNF765, ZNF770, ZNF782, ZNF81, ZNF831, ZNF862, ZNF875, ZNF883, ZP2, ZSCAN21, ZSCAN32, ZSCAN5B, ZXDA
